Paper: PMC7113298
Gene lists read by software from the paper's tables and supplementary files (Rummagene). Names were converted to human gene symbols, whatever the organism studied; row order is not kept.

Column: 41598_2020_Article_62473.nxml--GSE10072; 41598_2020_Article_62473.nxml--Unnamed_7
Caption: Table **4**  Gene selections of seven methods in three lung cancer datasetsSPINK1GPM6ASPP1MMP12FCN3SFTPCSFTPDXISTWIF1COL11A1FABP4
Genes (13): APOLD1, AKR1B10, P2RY14, TOX3, GDF10, TMEM100, PPBP, MMP12, AGER, SPINK1, SOSTDC1, COL10A1, CXCL13

Column: 41598_2020_Article_62473.nxml--GSE19188
Caption: Table **4**  Gene selections of seven methods in three lung cancer datasetsSPINK1GPM6ASPP1MMP12FCN3SFTPCSFTPDXISTWIF1COL11A1FABP4
Genes (8): SFTPD, FABP4, MMP12, WIF1, FCN3, COL11A1, SPP1, SFTPC

Column: 41598_2020_Article_62473.nxml--GSE19804
Caption: Table **4**  Gene selections of seven methods in three lung cancer datasetsSPINK1GPM6ASPP1MMP12FCN3SFTPCSFTPDXISTWIF1COL11A1FABP4
Genes (11): UPK3B, TOX3, GPM6A, CYP4B1, TOP2A, CLDN10, SPP1, AGER, SPINK1, PLPP2, COL11A1

Column: 41598_2020_Article_62473.nxml--Unnamed_4
Caption: Table **4**  Gene selections of seven methods in three lung cancer datasetsSPINK1GPM6ASPP1MMP12FCN3SFTPCSFTPDXISTWIF1COL11A1FABP4
Genes (13): CXCL13, P2RY14, SPINK1, GDF10, COL10A1, TOX3, AGER, APOLD1, PPBP, MMP12, TMEM100, SYNE1, AKR1B10

Column: 41598_2020_Article_62473.nxml--Unnamed_5
Caption: Table **4**  Gene selections of seven methods in three lung cancer datasetsSPINK1GPM6ASPP1MMP12FCN3SFTPCSFTPDXISTWIF1COL11A1FABP4
Genes (8): SPP1, SFTPD, ATP1A2, FABP4, MMP12, WIF1, SFTPC, FCN3

Column: 41598_2020_Article_62473.nxml--Unnamed_6
Caption: Table **4**  Gene selections of seven methods in three lung cancer datasetsSPINK1GPM6ASPP1MMP12FCN3SFTPCSFTPDXISTWIF1COL11A1FABP4
Genes (11): MMP12, AGER, UPK3B, GPM6A, PLPP2, CLDN10, SPP1, SPINK1, CYP4B1, COL11A1, TOP2A

Column: 41598_2020_Article_62473.nxml--Unnamed_8
Caption: Table **4**  Gene selections of seven methods in three lung cancer datasetsSPINK1GPM6ASPP1MMP12FCN3SFTPCSFTPDXISTWIF1COL11A1FABP4
Genes (10): SFTPD, COL11A1, WIF1, GPM6A, MMP12, SPP1, FCN3, SPINK1, SFTPC, FABP4
